Source: Rummagene, which extracts columns of genes from supplementary tables. Genes are given as human symbols even where the study used another organism, and not in the table's order.

Genes (1541): AAAS, ABCA3, ABCA7, ABCB8, ABCC4, ABHD3, ABI3BP, ABITRAM, ABLIM3, ACACA, ACAD9, ACAT1, ACBD3, ACE, ACOT11, ACOX1, ACP5, ACSL1, ACTL10, ACVR2B, ADAM17, ADCY7, ADK, ADORA2B, ADRA2C, AFDN, AFTPH, AGMAT, AGO3, AGPAT5, AHCTF1, AHCYL2, AHI1, AHNAK2, AIRIM, AK9, AKAP11, AKAP9, AKNA, AKR1A1, AKR1C1, AKT1S1, AKTIP, ALAS1, ALDH1L1, ALG11, ALG2, ALG3, ALKBH5, ALMS1, AMDHD2, ANAPC10, ANG, ANK2, ANKHD1, ANKRD22, ANKRD30B, ANKRD42, ANKS3, ANO8, ANXA3, AP1AR, AP3D1, AP4B1, AP5Z1, APBA3, APBB3, APOA4, AR, ARF4, ARFGEF2, ARFGEF3, ARG2, ARHGAP39, ARHGEF1, ARHGEF28, ARL1, ARL13B, ARL4A, ARL5B, ARL6IP6, ARMC9, ARMCX1, ARMCX4, ARV1, ASAH2, ASAH2B, ASB1, ASB16, ASCC2, ASIC3, ASPHD1, ASPNAT, ASS1, ASXL2, ATAD3A, ATF3, ATF6, ATG101, ATG16L2, ATL2, ATM, ATP11A, ATP13A1, ATP5MC1, ATP6V0B, ATP6V0E2, ATP6V1C1, ATP7A, ATP8A1, ATR, AURKAIP1, AVL9, AVPI1, B3GNT5, B4GALT7, BAG5, BAG6, BAIAP3, BBOF1, BCAN, BCL2, BCL2L11, BEND7, BEST1, BEX2, BEX4, BEX5, BIRC3, BIRC6, BIRC7, BKGD, BLTP3B, BLZF1, BMP2, BMPR1B, BNIP1, BOD1L1, BORA, BORCS6, BPNT2, BRCA2, BRF2, BRICD5, BRIX1, BRSK1, BRSK2, BSDC1, C10orf88, C16orf89, C17orf107, C18orf32, C19orf47, C19orf81, C1GALT1, C1orf115, C1orf174, C1orf56, C22orf23, C2CD2L, C2orf81, C5AR1, C6orf62, C9orf50, C9orf72, CA13, CACNA2D2, CACUL1, CADPS2, CAMKK1, CAMLG, CAPS, CARD14, CARMIL2, CASTOR1, CATSPER1, CBFA2T2, CBFA2T3, CBLB, CBX7, CCDC125, CCDC142, CCDC148, CCDC149, CCDC15, CCDC163, CCDC171, CCDC191, CCDC40, CCDC47, CCDC68, CCDC7, CCDC8, CCDC89, CCDC9, CCL26, CCL28, CCNT1, CCP110, CCPG1, CCR10, CCSAP, CD163L1, CD274, CD55, CD68, CDCA7L, CDH15, CDHR1, CDK20, CDK2AP2, CDK5RAP3, CDKAL1, CDKN2B, CDON, CEBPA, CELF6, CELSR3, CEMP1, CENPN, CEP192, CEP350, CEP43, CEP57, CEP57L1, CEP70, CEP76, CEP83, CEP85, CEP95, CEPT1, CERT1, CFAP119, CFAP126, CFAP263, CFAP44, CFAP54, CFAP91, CFAP92, CFAP96, CGREF1, CH25H, CHAD, CHCHD3, CHCHD6, CHD1, CHD7, CHKA, CHM, CHMP4C, CHRNE, CIB1, CKS2, CLCN3, CLCN4, CLCN5, CLCN6, CLCN7, CLDN1, CLDN12, CLDN15, CLDN3, CLEC2B, CLINT1, CLN8, CLPB, CLUH, CMC2, CMSS1, CNDP2, CNNM3, CNOT10, CNOT6L, CNOT9, CNPY2, COG1, COG3, COG5, COG6, COL10A1, COL4A3, COL4A4, COMMD3-BMI1, COQ10B, COQ4, COQ9, CPAMD8, CPAP, CPEB1, CPEB4, CPNE8, CPVL, CRABP2, CREB3, CREG1, CREG2, CRIPT, CSF2RB, CSNK2A1, CSNK2A3, CTH, CTNS, CWC22, CXCL2, CXCL8, CXXC1, CYB561, CYB561D2, CYB5D1, CYCS, CYLD, CYP1B1, CYP27B1, CYP2R1, CYP4V2, DCAF1, DCAF10, DCAF13, DCAF16, DCAF5, DDI2, DDIT3, DDIT4L, DDX11, DDX18, DDX21, DDX31, DDX39A, DDX46, DDX55, DEDD2, DENND11, DENND4A, DERL1, DERL3, DESI1, DGAT2, DGCR6, DGKI, DHCR7, DHDDS, DHTKD1, DIS3, DKK1, DMGDH, DMXL1, DMXL2, DNAAF8, DNAH12, DNAH2, DNAJA3, DNAJB2, DNAJB9, DNAJC1, DNAJC10, DNAJC12, DNAJC25, DNAJC27, DNAJC3, DNAJC6, DNHD1, DNLZ, DNTTIP1, DOC2A, DOHH, DOK3, DPAGT1, DPF3, DPH2, DPH6, DPH7, DPP9, DRC2, DSN1, DTNA, DTWD2, DUS4L, DUS4L-BCAP29, DUSP19, DUSP4, DUSP9, DYNC2H1, DYRK3, DYRK4, E2F5, E2F7, E4F1, EAF2, EBF2, EBF3, EDA2R, EDC3, EDEM1, EEF1AKMT4, EFCAB13, EFHC1, EFL1, EFNA3, EFS, EIF2AK3, ELAPOR1, ELOVL5, ELOVL6, ELP1, ELP2, ELP5, EMG1, EML6, EMSY, ENOSF1, ENTPD4, EP400, EPB41, EPB41L3, EPG5, EPOR, ERCC5, ERLEC1, ERN1, ESCO1, ESPL1, ESR1, ESYT3, ETV1, ETV4, EVI2B, EXD2, EXOC6, F12, F2RL3, FABP3, FADS1, FADS2, FAF2, FAHD1, FAHD2B, FAIM2, FAM111A, FAM120C, FAM124A, FAM151B, FAM156A, FAM161A, FAM161B, FAM167A, FAM174C, FAM177A1, FAM180A, FAM227A, FAM229A, FAM53A, FAM8A1, FAN1, FARSA, FASN, FASTKD5, FBXL16, FBXL17, FBXO36, FBXO48, FBXO6, FBXW10B, FBXW8, FDPS, FEM1C, FEN1, FERMT3, FGF2, FGF21, FGFBP3, FKBPL, FLRT2, FNIP1, FOCAD, FOLR3, FOSB, FOXJ3, FOXO4, FOXRED1, FRMD5, FSBP, FSIP1, FSTL4, FTH1, FTL, FTSJ1, FUCA1, FZD5, G0S2, GAB2, GALE, GALK2, GALNT12, GALNT3, GAR1, GAS2L3, GATAD1, GATD3, GBF1, GCAT, GCKR, GCN1, GCNT3, GDAP2, GDF15, GDPGP1, GET4, GFOD1, GFPT1, GGCX, GGT1, GIGYF2, GIN1, GIPR, GK, GKAP1, GLRB, GLRX, GLRX2, GLYCTK, GNAL, GNB1L, GNE, GNL2, GNL3, GNPDA1, GOLGA1, GOLGA2, GOLGA3, GOLGA4, GOLGA5, GOLGB1, GOLM2, GOLPH3L, GOLT1B, GON7, GOSR1, GOSR2, GOT1, GPANK1, GPAT3, GPATCH1, GPNMB, GPR107, GPR173, GPR180, GPR3, GPT2, GRAMD1B, GRAMD4, GRPEL2, GSAP, GTF2F1, GTPBP2, GXYLT1, GYPC, GZF1, H2AC25, H2BC15, HACL2, HAGH, HARBI1, HCLS1, HCN3, HDAC4, HDAC6, HDDC3, HERC1, HERPUD1, HES2, HEY1, HID1, HIP1R, HIVEP2, HKDC1, HLA-DPB1, HM13, HMGCR, HMGCS1, HMOX1, HPS4, HRK, HROB, HS1BP3, HSD17B7, HSDL1, HSPA13, HSPA1B, HSPA5, HSPA9, HSPBAP1, HTD2, HTR2B, HUWE1, HYAL1, HYAL3, HYKK, HYOU1, HYPK, ICAM2, ICAM3, IDH1, IDI1, IER3IP1, IFRD1, IFT172, IGDCC4, IKZF5, IL20RB, IL32, IMP4, INA, INHBE, INO80D, INPP5J, INSIG1, INSIG2, IP6K3, IPO11, IPO4, IPPK, IQCC, IQCK, IQSEC2, IRAK2, IRAK3, IRGQ, IRS2, IRX5, JAG2, JMJD6, JMY, KANTR, KAZALD1, KBTBD11, KCNC4, KCNJ14, KCNJ2, KCP, KCTD11, KCTD7, KDELR3, KDM4C, KDM6B, KDSR, KHDC4, KIAA1671, KIF16B, KIF24, KIF27, KLC4, KLF13, KLF15, KLF4, KLHDC10, KLHDC7B, KLHL15, KLHL28, KMT2A, KMT2C, KMT5C, KRIT1, KRT15, L3MBTL2, LAGE3, LAMA1, LAMP3, LAMTOR3, LARP1, LARP1B, LAT, LBHD1, LCA5L, LCORL, LDHD, LEPROTL1, LHFPL2, LIAT1, LIF, LIG1, LIN52, LIN7B, LIPE, LMBRD2, LMF2, LMLN, LOC102724023, LONP1, LONRF1, LPCAT1, LPIN1, LRIF1, LRIG2, LRP8, LRRC27, LRRC34, LRRC73, LRRIQ3, LRRK2, LTB4R, LTB4R2, LTN1, LURAP1L, LY96, LYPD3, LYPLAL1, LYSET, LYSMD3, LYST, LZTFL1, MACO1, MAFG, MAGEH1, MAMSTR, MAN1C1, MANEAL, MAP1LC3B, MAP1LC3B2, MAP3K13, MAP7, MAP9, MAPK13, MATCAP2, MATN1, MAX, MBD4, MCEE, MCF2L2, MCOLN1, MCRIP2, MCUB, MDC1, MDH1, MED10, MED31, MEDAG, MEI1, METTL1, METTL16, METTL25B, MEX3C, MFSD1, MFSD2A, MFSD6, MFSD8, MGA, MGST1, MIA2, MIA3, MIB2, MICALL1, MIGA1, MINAR1, MIS18BP1, MLEC, MLH1, MME, MMP1, MMP15, MMP16, MMUT, MNT, MOCOS, MOGS, MON2, MORN1, MORN4, MOSPD1, MPC1, MPP1, MPV17L, MPZ, MROH1, MRPL2, MRPL55, MSTO1, MT1A, MT1F, MT1G, MT1X, MT2A, MTHFD2L, MTHFR, MTO1, MTOR, MTPAP, MTR, MUC20, MVD, MXD1, MYBBP1A, MYCBP2, MYEF2, MYH15, MYNN, MYOZ2, MYSM1, MZF1, MZT1, N4BP2, NAA35, NAA80, NABP2, NADK2, NAGK, NAMPT, NANOS1, NANP, NAPA, NAT9, NAV2, NBEAL2, NCDN, NCEH1, NCR3LG1, NDC1, NDUFAF2, NDUFS1, NDUFV3, NECAB2, NECAP1, NEDD4, NEK11, NEK8, NELFE, NEU1, NEURL4, NFKB2, NFKBIB, NFKBID, NFYA, NHLRC3, NHSL1, NHSL2, NIBAN1, NLE1, NLN, NLRC3, NLRP1, NME7, NMRK1, NOC4L, NOCT, NOD2, NOL6, NOLC1, NOP58, NOSTRIN, NOTCH4, NPC1, NPIPA5, NPIPB15, NPRL2, NPTXR, NR4A2, NR4A3, NRCAM, NRG1, NSMAF, NSUN4, NT5DC2, NT5M, NUBP2, NUCB2, NUDT13, NUDT14, NUDT21, NUDT4B, NUDT8, NUDT9, NUP58, NUPR1, NUS1, NXT1, OARD1, OCLN, ODAD3, ODAD4, ODF2, OLAH, OLR1, ORC1, ORC6, ORMDL1, OSBP, OSCAR, OSER1, OSGIN1, OSGIN2, OSTM1, OTUB2, OXCT1, OXNAD1, P2RX1, P2RX7, P2RY11, P4HB, PACRGL, PAF1, PAG1, PAGR1, PAM16, PAMR1, PANK3, PANX2, PAPPA2, PARD6A, PARM1, PARP3, PAX8, PBRM1, PCBD2, PCDH12, PCMT1, PCSK1N, PCSK4, PCYT2, PDE12, PDE4D, PDE4DIP, PDE8A, PDGFC, PDIK1L, PDP2, PDPK1, PDXDC1, PDXK, PDZD7, PEG10, PELP1, PERM1, PES1, PFKFB2, PGAM2, PGAM5, PGM3, PHC3, PHF1, PHF20L1, PHF7, PHKA1, PHKG2, PHLDB3, PHOSPHO2, PHYH, PI4K2A, PIBF1, PICK1, PIERCE2, PIGA, PIGH, PIGL, PIK3C2A, PIKFYVE, PILRB, PIM3, PIP4P1, PJA2, PKD1L2, PKD2L1, PKDREJ, PKN2, PKP4, PLCXD1, PLD6, PLEK2, PLEKHB2, PLEKHM1, PLEKHN1, PLIN2, PLPP5, PLXNB3, PMS1, PMVK, PNMA8A, PNO1, PNPLA8, POLE3, POLR1B, POLR3E, POLRMT, POMT2, POT1, PPAN, PPARA, PPARG, PPAT, PPFIA3, PPIP5K2, PPM1H, PPM1K, PPOX, PPP1R11, PPP1R15A, PPP1R3E, PPP1R3F, PPRC1, PRDX5, PRELID3B, PRKAB1, PRMT5, PRNP, PROS1, PRPH, PRPH2, PRR14, PRR36, PRRC1, PSMC4, PSMD12, PSPN, PTGR2, PTGS2, PTHLH, PTPDC1, PTPN22, PTPN23, PTPRB, PTPRK, PTPRR, PTRH2, PUS1, PUSL1, QPCTL, QPRT, QRICH1, QSOX2, RAB18, RAB26, RAB27B, RAB33A, RAB36, RAB39B, RAB3GAP2, RAB3IP, RAB40A, RABL3, RAD50, RADIL, RADX, RALA, RALGPS1, RANBP10, RANBP2, RAPGEF3, RASAL3, RASD1, RBKS, RBM15, RBM19, RBM28, RBSN, RCOR1, RDH11, RECQL4, REL, RELA, RENBP, RER1, RETREG1, RGL3, RGPD2, RGPD5, RHBDL1, RHCE, RHOF, RIMBP3, RIMBP3C, RIMOC1, RIOX2, RLIM, RND3, RNF113A, RNF13, RNF145, RNF207, RNF6, RNMT, ROBO3, ROBO4, RPA2, RPF2, RPGRIP1L, RPS6KA5, RPS6KC1, RPS6KL1, RRAGC, RRAGD, RRP12, RSAD1, RSPH3, RTL10, RTN4R, SAFB2, SAMD10, SAPCD2, SAR1B, SART1, SCAMP3, SCD, SCFD2, SCML1, SCML2, SCN3B, SCX, SDE2, SEC11C, SEC16A, SEC16B, SEC22B, SEC23B, SEC23IP, SEC24A, SEC63, SELENOI, SELENOS, SEMA3B, SERP1, SETD7, SETDB2, SEZ6L2, SFMBT1, SFXN4, SGTB, SH2B2, SH2D5, SHLD3, SHOX2, SHROOM1, SIKE1, SKIC2, SLAIN2, SLC10A3, SLC10A7, SLC11A2, SLC15A2, SLC16A13, SLC17A5, SLC17A9, SLC18B1, SLC19A2, SLC22A15, SLC22A5, SLC23A3, SLC25A22, SLC25A29, SLC25A32, SLC25A35, SLC25A45, SLC29A3, SLC30A4, SLC30A5, SLC30A6, SLC30A7, SLC30A9, SLC31A1, SLC35A3, SLC35E1, SLC35F6, SLC35G2, SLC36A4, SLC37A2, SLC38A10, SLC38A12, SLC38A5, SLC39A8, SLC41A2, SLC46A1, SLC46A3, SLC4A8, SLC50A1, SLC5A3, SLC66A1, SLC68A1, SLC6A16, SLC7A11, SLC7A8, SLFN13, SLFN5, SMCHD1, SMCR8, SMIM40, SMPDL3A, SMYD5, SNORC, SNPH, SNX8, SOX8, SPAG1, SPAG9, SPART, SPATA17, SPEF2, SPG7, SPICE1, SPIRE1, SPIRE2, SPMIP1, SPNS1, SPNS2, SPRED2, SPRY2, SPRYD7, SPSB3, SPTSSA, SPTY2D1, SPX, SQLE, SQSTM1, SRA1, SREBF1, SRGAP3, SRMS, SRP54, SRPRA, SRPRB, SRXN1, SS18L1, SSX2IP, ST3GAL6, STAG1, STAM, STIM2, STT3A, STX3, STXBP2, SUCO, SULT1A4, SUPT5H, SUPV3L1, SWT1, SYNJ1, SYNRG, SYPL2, SYT14, SYT7, SYVN1, TADA1, TAF13, TAF1A, TAF4B, TAF5, TAF9, TARBP1, TASOR2, TBC1D15, TBC1D17, TBC1D24, TBC1D8, TCEA3, TCEAL7, TCF19, TCF7, TCTA, TDRKH, TEX30, TEX35, TFB2M, TFRC, TGDS, TGFBR3, TH, THAP5, THAP6, THAP7, THEM6, THEMIS2, THOC3, THUMPD1, TIGD1, TIGD5, TIMM10B, TIMM21, TIMM8A, TIMP4, TLCD1, TLCD4, TLR6, TM9SF2, TMC7, TMCC3, TMCO1, TMEFF1, TMEM106B, TMEM120B, TMEM125, TMEM140, TMEM151A, TMEM154, TMEM170B, TMEM182, TMEM192, TMEM198, TMEM200B, TMEM200C, TMEM208, TMEM220, TMEM223, TMEM233, TMEM38B, TMEM39A, TMEM41B, TMEM67, TMEM71, TMEM88, TMF1, TMX2, TNFRSF10A, TNFRSF14, TNIK, TNKS, TOGARAM1, TOM1L1, TOMM40, TOMM5, TOMM6, TOP3A, TP53BP1, TPK1, TPMT, TPP1, TPRG1L, TPRN, TREX1, TRIB3, TRIM16, TRIM24, TRIM27, TRIM39, TRIM47, TRIM52, TRIM65, TRIM7, TRIP11, TRMT1, TRMT11, TRMT2A, TRMT61A, TRUB2, TSC1, TSLP, TSN, TSPAN1, TSPAN13, TSR1, TSSK6, TTC17, TTC21A, TTC3, TTC32, TTC39B, TTC8, TTLL11, TUBA4A, TUBGCP5, TULP3, TUT4, TVP23C, TVP23C-CDRT4, TXLNG, TXNDC11, TXNL4B, UAP1, UAP1L1, UBA5, UBA6, UBAP2, UBASH3B, UBIAD1, UBN2, UBR4, UBXN11, UBXN8, UCHL5, UFL1, UFM1, ULBP3, ULK4, UNC13A, UPF2, UPF3B, UPP1, URB1, USP31, USP36, USP37, USP54, UTP11, UTP18, UTP6, UVSSA, VAC14, VAMP4, VARS1, VASH1, VEPH1, VGF, VIRMA, VMAC, VPS35, VPS53, VSIG10L, WBP2, WDPCP, WDR24, WDR36, WDR4, WDR43, WDR5B, WDR7, WDR74, WDR81, WDR90, WDR97, WDSUB1, WHAMM, WHR1, WHRN, WIPF3, WNK1, WRN, XIAP, XKR6, XKR9, XPNPEP3, XPO7, XYLB, YAE1, YIF1A, YIPF2, YIPF5, YKT6, YME1L1, YPEL4, YRDC, ZBED3, ZBED8, ZBTB11, ZBTB12, ZBTB20, ZBTB21, ZBTB24, ZBTB25, ZBTB35, ZBTB40, ZBTB41, ZBTB49, ZC2HC1C, ZC3H12C, ZC3H6, ZCCHC14, ZCCHC17, ZCCHC4, ZCCHC7, ZCWPW2, ZDBF2, ZDHHC2, ZDHHC24, ZFAND1, ZFP36, ZFP37, ZFP41, ZFP69B, ZFPL1, ZFYVE26, ZMAT1, ZMYM6, ZMYND10, ZNF10, ZNF140, ZNF141, ZNF181, ZNF202, ZNF229, ZNF24, ZNF274, ZNF275, ZNF280C, ZNF331, ZNF33A, ZNF347, ZNF384, ZNF398, ZNF404, ZNF417, ZNF432, ZNF449, ZNF460, ZNF471, ZNF497, ZNF521, ZNF524, ZNF526, ZNF527, ZNF529, ZNF530, ZNF550, ZNF557, ZNF560, ZNF565, ZNF566, ZNF568, ZNF57, ZNF573, ZNF577, ZNF578, ZNF582, ZNF587, ZNF598, ZNF605, ZNF616, ZNF646, ZNF658, ZNF664, ZNF696, ZNF697, ZNF70, ZNF717, ZNF749, ZNF770, ZNF785, ZNF787, ZNF791, ZNF8, ZNF805, ZNF81, ZNF829, ZNF84, ZNF841, ZNF879, ZNF888, ZNF891, ZNRD2, ZRANB2, ZRANB3, ZSCAN16, ZSWIM8, ZW10, ZXDB, ZXDC, ZZEF1
Column: elife-74513-supp9.xlsx-Up_2_FDR_0_05-GENE
Caption: list of significantly differentially expressed genes from the RNA sequencing analysis is provided as **Supplementary file 9**  Significantly differentially expressed genes in NCMC-treated cells.This table contains the 1904 mRNAs up-regulated (increase fold change >2, FDR <0.05) and the 2620 mRNAs down-regulated (decrease fold change >2, FDR <0.05) by NCMC treatment

Genes (2237): A2M, A4GALT, AAMDC, ABAT, ABCA1, ABCA2, ABCA4, ABCA6, ABCA8, ABCA9, ABCB1, ABCB9, ABCC1, ABCC3, ABCC9, ABHD17C, ABRA, ABTB1, ACAA1, ACAA2, ACADS, ACAN, ACOT7, ACOX2, ACP2, ACSF2, ACTA2, ACTB, ACTG1, ACTG2, ACTN1, ACTN4, ACTR3, ACVR1B, ACVRL1, ADA, ADAM12, ADAM19, ADAM23, ADAM33, ADAM9, ADAMTS1, ADAMTS10, ADAMTS12, ADAMTS15, ADAMTS2, ADAMTS3, ADAMTS4, ADAMTS6, ADAMTS7, ADAMTS9, ADAMTSL1, ADAMTSL2, ADAMTSL4, ADAP1, ADARB1, ADAT2, ADCK5, ADCY4, ADGRA2, ADGRA3, ADGRB2, ADGRD1, ADGRE5, ADGRF5, ADGRG1, ADGRG6, ADGRL3, ADH1A, ADH1B, ADIRF, ADISSP, ADM, ADORA2A, ADRA1B, ADRA2A, AEBP1, AFAP1, AFF3, AGL, AGPAT2, AGRN, AJUBA, AK3, AK4, AKAP12, AKAP5, AKAP6, ALDH1A1, ALDH1A3, ALDH1B1, ALDH4A1, ALKAL1, ALKBH6, ALPK2, AMIGO1, AMIGO2, AMOT, AMOTL2, AMT, AMY2B, ANGPT1, ANGPT2, ANGPTL1, ANGPTL4, ANK1, ANKH, ANKRD1, ANKRD13A, ANKRD16, ANKRD29, ANKRD33B, ANKRD34A, ANKRD6, ANLN, ANO1, ANO3, ANO4, ANO6, ANO7, ANPEP, ANTXR1, ANXA11, ANXA2, ANXA6, ANXA8, AOC3, AOPEP, AOX1, AP1G2, AP1M2, APBA2, APCDD1L, APLN, APOA1, APOBEC3B, APOBEC3C, APOBEC3F, APOBEC3G, APPL2, AQP1, AQP3, ARAP3, ARF5, ARHGAP11A, ARHGAP18, ARHGAP20, ARHGAP22, ARHGAP25, ARHGAP29, ARHGAP33, ARHGAP6, ARHGDIB, ARHGEF17, ARHGEF25, ARHGEF3, ARHGEF4, ARHGEF5, ARID5A, ARID5B, ARL15, ARL4D, ARLN, ARMC7, ARPC1B, ARPC4, ARPC5, ARRB1, ARRDC4, ARSA, ARSI, ARSJ, ART4, AS3MT, ASB2, ASB5, ASF1B, ASIC1, ASMTL, ASPM, ASPN, ATAD2, ATP10A, ATP1A1, ATP1B1, ATP1B2, ATP2A2, ATP2B4, ATP5F1E, ATXN1, ATXN10, AURKB, AVEN, AXIN2, AXL, B2M, B3GALNT1, B3GALT2, B3GNT2, B4GAT1, BACC1, BACE1, BAD, BAIAP2, BAIAP2L1, BAMBI, BARD1, BASP1, BATF3, BCAM, BCL2L12, BCL3, BCL7A, BCL7C, BEND6, BEX3, BGN, BICC1, BIRC5, BLM, BMP1, BMP4, BMP6, BNC2, BOK, BRIP1, BRMS1L, BST1, BTBD2, BUB1, BUB1B, BZW2, C11orf98, C12orf75, C16orf86, C1QTNF1, C1QTNF5, C1QTNF6, C1R, C1RL, C1S, C1orf198, C1orf21, C1orf226, C1orf53, C1orf54, C2, C2CD2, C2orf76, C3orf52, C3orf70, C4A, C4B, C4orf33, C5orf46, C6orf132, C7, C8orf58, CA12, CABCOCO1, CABP1, CACHD1, CACNA1A, CACNA1C, CACNA1H, CACNA2D1, CACNB3, CACNB4, CADM4, CALD1, CALHM2, CALHM5, CALM1, CALM2, CALM3, CAMK1, CAMK1D, CAMK1G, CAMK2B, CAMK2N1, CAMK4, CAMKMT, CAP2, CAPG, CAPN1, CAPN5, CAPZB, CARD10, CARD11, CARHSP1, CASKIN2, CASQ1, CASQ2, CASS4, CAT, CAV1, CAV2, CAVIN1, CAVIN2, CBLN3, CCDC102A, CCDC102B, CCDC107, CCDC136, CCDC141, CCDC167, CCDC190, CCDC24, CCDC3, CCDC74A, CCDC74B, CCDC80, CCDC81, CCDC85B, CCDC88A, CCIN, CCL2, CCM2, CCN1, CCN2, CCN4, CCNA2, CCNB1, CCNB2, CCND2, CCNF, CCNJL, CD14, CD151, CD200, CD248, CD302, CD34, CD4, CD44, CD81, CD93, CD99, CD99L2, CDC20, CDC25C, CDC42EP1, CDC42EP2, CDC42EP3, CDCA2, CDCA3, CDCA5, CDCA7, CDCA8, CDH11, CDH2, CDH24, CDH6, CDK1, CDK15, CDK18, CDK2, CDK5R1, CDKN1C, CDKN2A, CDKN3, CEBPD, CELSR2, CEMIP, CEMIP2, CENPA, CENPE, CENPF, CENPH, CENPI, CENPK, CENPM, CENPQ, CENPU, CENPW, CENPX, CEP128, CEP162, CEP55, CEP68, CEP78, CES4A, CETP, CFAP418, CFH, CFHR3, CFL1, CGNL1, CHAF1B, CHD1L, CHD3, CHML, CHN2, CHRD, CHRNB1, CHST10, CHSY1, CHTF8, CHURC1-FNTB, CIART, CILK1, CIP2A, CIT, CKAP2L, CLDN11, CLEC14A, CLEC18A, CLEC3B, CLIC1, CLIP3, CLMB, CLMP, CLN6, CLSPN, CLSTN2, CLTB, CLU, CMTM3, CMTM7, CNKSR3, CNN1, CNN2, CNN3, CNNM2, CNP, CNTNAP1, CNTNAP3, CNTNAP3B, COBLL1, COCH, COL11A2, COL12A1, COL14A1, COL15A1, COL16A1, COL18A1, COL1A1, COL1A2, COL21A1, COL27A1, COL3A1, COL4A1, COL4A2, COL4A5, COL5A1, COL5A2, COL5A3, COL6A1, COL6A2, COL6A3, COL7A1, COL8A1, COL8A2, COL9A2, COLEC10, COLEC11, COLGALT2, COLQ, COMMD1, COMP, COPRS, COPS6, CORIN, CORO1C, CORO2A, CORO6, COTL1, COXFA4L3, CPA4, CPNE1, CPNE2, CPPED1, CPQ, CPS1, CPT1A, CPXM2, CREB3L1, CRIM1, CRIP1, CRIP2, CRISPLD2, CRLF1, CROT, CSDC2, CSF1, CSGALNACT1, CSKMT, CSPG4, CSRNP3, CSRP1, CSRP2, CST1, CTIF, CTNNAL1, CTNNBIP1, CTPS1, CTSC, CTSK, CX3CL1, CXCL12, CXCL6, CYB5R2, CYB5R3, CYBA, CYBRD1, CYGB, CYP26B1, CYP2E1, CYRIA, CYTH3, CZIB, DAAM2, DAB2IP, DACH2, DACT1, DBF4B, DBN1, DBNDD2, DBP, DCBLD1, DCLK1, DCN, DCXR, DDAH1, DDIAS, DDR1, DDX20, DDX60, DEAF1, DENND2B, DENND5A, DEPDC1, DEPP1, DEPTOR, DES, DHRS3, DIAPH3, DIPK1A, DISC1, DIXDC1, DKK3, DLGAP5, DMD, DMPK, DNAI3, DNAJC25-GNG10, DOCK2, DOK1, DOK4, DOK5, DOP1B, DPP4, DPYSL3, DPYSL4, DRP2, DSCC1, DSTN, DTL, DTX3L, DTX4, DUSP14, DUSP2, DYNLL1, DYRK2, E2F1, EBI3, EBLN2, EBPL, ECE1, ECHDC3, ECI2, ECM1, ECM2, EDIL3, EDN1, EDNRA, EFEMP1, EFEMP2, EFHD1, EFNB1, EFNB2, EGFL7, EGR1, EGR2, EGR3, EHD2, EHD3, EHHADH, EI24, EIF5A2, ELAPOR2, ELK3, ELN, ELOVL2, EMILIN1, EML4, EMP2, ENAH, ENC1, ENDOD1, ENG, ENPEP, ENPP1, ENTPD1, EPB41L1, EPB41L2, EPDR1, EPHA2, EPHA3, EPHA5, EPHB1, EPHB6, EPHX1, EPPK1, EPSTI1, ERAP2, ERBB2, ERBB3, ERCC2, ERCC6L, ERFE, ERMP1, ERP27, ERRFI1, ERV3-1, ESAM, ETNK2, ETS2, ETV6, ETV7, EVA1A, EVA1B, EVL, EXOC3L4, EXOG, EXT1, EXT2, EXTL1, EXTL3, F10, F2R, FAABTP, FABP4, FABP5, FAH, FAM107B, FAM111B, FAM131B, FAM13C, FAM171A2, FAM216A, FAM3C, FAM43A, FAM50B, FAM89A, FANCD2, FANCI, FANK1, FAP, FARP1, FARP2, FAS, FAT1, FAT3, FAXDC2, FBLIM1, FBLN1, FBLN2, FBLN5, FBLN7, FBN1, FBXL22, FBXL7, FBXO32, FBXO41, FBXO44, FBXO9, FCGRT, FCHO1, FCHSD2, FCRLB, FDXR, FERMT1, FERMT2, FES, FEZ1, FEZ2, FGD4, FGF1, FGF11, FGF9, FGGY, FGL2, FHL1, FHL2, FHL3, FHOD3, FILIP1, FILIP1L, FKBP11, FKBP4, FKBP5, FKBP9, FLG, FLNA, FLOT1, FLOT2, FLT1, FMN2, FMO2, FMO4, FMO5, FN1, FN3KRP, FNBP1L, FNIP2, FOS, FOXC2, FOXF2, FOXL1, FOXM1, FOXP1, FOXS1, FPGT-TNNI3K, FRK, FRMD4A, FRMD6, FRMPD4, FRRS1, FRS3, FRY, FSD1, FSTL1, FSTL3, FZD1, FZD2, FZD4, FZD7, G6PD, GABBR1, GABRE, GADD45B, GAL3ST4, GALNT1, GALNT10, GALNT15, GALNT16, GALNT2, GAMT, GAPDH, GAREM2, GAS1, GAS2L1, GAS6, GASK1B, GATA6, GBGT1, GBP1, GBP2, GBP3, GBP4, GCA, GCH1, GCK, GCNT4, GDAP1, GDF11, GDF5, GDF6, GDPD5, GEM, GEMIN7, GEN1, GET1-SH3BGR, GGH, GGN, GGT5, GGT7, GINS1, GINS2, GIPC3, GJA1, GJA4, GJD3, GLI2, GLIPR1, GLIPR2, GLIS1, GLIS3, GLS, GLT8D2, GLUD2, GMDS, GMFG, GMIP, GNA14, GNG10, GNG11, GNG2, GOLGA8A, GPC1, GPC4, GPC6, GPER1, GPR146, GPR153, GPR162, GPR21, GPR39, GPR4, GPR63, GPRASP1, GPRC5A, GPSM3, GPX7, GRAMD1A, GRAMD1C, GRAMD2B, GREM1, GRHPR, GRIN2D, GRK5, GSDMD, GSG1, GSN, GSTA4, GSTK1, GSTM2, GSTM3, GSTM4, GTF3A, GTF3C6, GTSE1, GUCY1A1, GUCY1A2, GUCY1B1, GUSB, GXYLT2, GYG1, GYG2, GYS1, H3-3A, HAAO, HABP4, HACD1, HAPLN3, HAPLN4, HAS2, HAS3, HASPIN, HAUS4, HBEGF, HCN2, HDAC10, HDHD5, HDIP1, HEBP1, HECW2, HEG1, HELLS, HEMK2, HENMT1, HEPH, HERC6, HES1, HES4, HES6, HEYL, HFE, HGD, HHAT, HHIP, HHIPL1, HIC1, HIF1A, HIP1, HIVEP3, HJURP, HLA-C, HLA-E, HLA-F, HLA-G, HMCN1, HMG20B, HMGB1, HMGN5, HMMR, HMSD, HOPX, HOXB7, HOXC4, HR, HRCT1, HRH2, HS3ST3B1, HS6ST1, HSPA2, HSPB1, HSPB6, HSPB8, HSPG2, HTRA1, HYI, IAH1, ICAM5, ID3, ID4, IER5, IER5L, IFFO2, IFI27, IFI27L2, IFI30, IFI35, IFI44, IFI44L, IFI6, IFIT1, IFIT3, IFITM1, IFITM2, IFITM3, IFNAR2, IFNGR2, IGF2, IGF2BP3, IGFBP2, IGFBP3, IGFBP4, IGFBP5, IGFBP7, IGSF10, IGSF23, IKBKE, IKZF2, IL10RB, IL11, IL11RA, IL13RA1, IL16, IL17B, IL17RE, IL1R1, IL27RA, IL33, IL34, IL6, IMMP2L, INAFM2, INHBA, INKA1, INMT, INPP5A, INPP5E, INSYN1, INSYN2B, INTU, IP6K2, IQCJ-SCHIP1, IQGAP3, IRAG1, IRF9, ISG15, ISG20, ISLR, ITGA1, ITGA10, ITGA11, ITGA3, ITGA4, ITGA5, ITGA7, ITGA8, ITGAE, ITGAV, ITGB1, ITGB1BP2, ITGB3, ITGB5, ITGBL1, ITIH3, ITIH4, ITM2C, ITPKB, ITPR1, ITPRIP, IZUMO4, JADE1, JAG1, JAK3, JAM2, JCAD, JDP2, JPH2, JPT1, JUP, KALRN, KANK1, KAT2A, KAT2B, KAZN, KCNAB2, KCND1, KCND2, KCND3, KCNJ12, KCNJ6, KCNJ8, KCNK2, KCNK3, KCNN4, KCNS2, KCTD10, KCTD12, KCTD20, KIAA0040, KIAA1549L, KIAA1755, KIF14, KIF15, KIF18B, KIF20A, KIF20B, KIF23, KIF26B, KIF2C, KIF3C, KIF4A, KIFC1, KIRREL1, KIRREL3, KIT, KLF5, KLF9, KLHDC8B, KLHL23, KLHL29, KLHL30, KLHL38, KNL1, KRT14, KRT17, KRT18, KRT7, KRT80, KRTAP1-5, KRTAP2-3, KY, LAMA2, LAMA3, LAMA4, LAMA5, LAMB1, LAMC1, LAMTOR4, LAP3, LASP1, LASP1NB, LAYN, LBH, LDB2, LDB3, LDHA, LDLRAD2, LEPR, LFNG, LGALS1, LGALS3BP, LGI4, LGMN, LGR4, LHFPL6, LHX9, LIFR, LIMA1, LIMCH1, LIMD2, LIMK2, LIMS2, LMCD1, LMNB1, LMO2, LMOD1, LOXL1, LOXL2, LOXL3, LOXL4, LPAR2, LPAR6, LPCAT2, LPCAT3, LPCAT4, LRFN3, LRP10, LRP4, LRP5, LRRC17, LRRC32, LRRC45, LRRK1, LSM11, LTBP1, LTBP2, LTBP3, LTBP4, LUM, LUZP2, LXN, LY6E, LYN, LYPD1, LYSMD2, LYVE1, LZTS1, MACIR, MACROH2A2, MAF, MAGED4, MAGI1, MALL, MAMDC2, MAN1A1, MAN2B2, MAP1LC3A, MAP2K3, MAP3K1, MAP3K5, MAP3K7CL, MAP3K8, MAP6, MAPK10, MAPK11, MAPK12, MAPK8IP1, MAPKBP1, MAPRE2, MARCHF2, MARCHF3, MARCHF4, MARCKSL1, MASP1, MAST4, MATN2, MATN3, MBNL1, MBOAT2, MBP, MCAM, MCC, MCM10, MCM5, MCRIP1, MCU, MDGA1, MDK, ME3, MEAK7, MEF2C, MEGF6, MEGF8, MEIS1, MELTF, MEOX2, MEST, METAP1, MEX3A, MEX3B, MFAP2, MFAP3L, MFAP4, MFAP5, MFGE8, MGAM, MGARP, MGAT3, MGMT, MGP, MGST2, MICAL1, MICAL2, MICALL2, MID1, MIF, MIIP, MINDY1, MKI67, MMP11, MMP14, MMP2, MMP23B, MMP24, MMRN2, MNMIP1, MOB3B, MOSPD3, MOV10, MOXD1, MPHOSPH6, MPND, MPP7, MPRIP, MR1, MRC2, MRGPRF, MRPL28, MRTFA, MSLN, MSN, MSRB1, MSRB2, MSRB3, MT-ATP6, MT-ATP8, MT-CO1, MT-CO2, MT-CO3, MT-CYB, MT-ND1, MT-ND2, MT-ND3, MT-ND4, MT-ND4L, MT-ND5, MT-ND6, MTCL1, MTUS1, MUC1, MUSTN1, MVB12B, MX1, MX2, MXD4, MXI1, MXRA7, MXRA8, MYBL2, MYH10, MYH11, MYH3, MYH9, MYL12A, MYL12B, MYL4, MYL6, MYL9, MYLK, MYO10, MYO15B, MYO18A, MYO1B, MYO1D, MYO1E, MYO7B, MYOCD, MYOF, MYOZ1, MYRF, MZT2A, NAALADL1, NACAD, NALCN, NAP1L1, NASP, NAT1, NAT14, NATD1, NAV1, NAV3, NAXE, NBL1, NCALD, NCAPD2, NCAPG, NCAPG2, NCK2, NCS1, NDC80, NDN, NDRG4, NDST1, NDUFC2, NECTIN2, NEDD4L, NEDD9, NEGR1, NEIL1, NEIL3, NEK2, NEK6, NEK7, NEO1, NET1, NEURL1B, NEXN, NFASC, NFATC2, NFATC4, NFKBIZ, NFYB, NHERF2, NHLRC4, NICOL1, NID1, NID2, NIPSNAP3B, NLGN1, NLGN2, NLRC5, NLRP3, NMB, NME1-NME2, NME4, NNMT, NOPCHAP1, NOS1AP, NOTCH3, NPAS1, NPPB, NPR3, NPTN, NR2F2, NREP, NRGN, NRIP3, NRK, NRP1, NRP2, NRXN3, NSMF, NT5C1B, NTAQ1, NTF3, NTHL1, NTM, NTN4, NTRK3, NUAK1, NUAK2, NUCB1, NUDT1, NUF2, NUMBL, NUSAP1, NXN, NXPH3, NXPH4, OAS1, OAS2, OAS3, OAZ2, OBSL1, OCIAD2, OGN, OLFM2, OLFML1, OLFML2B, OLFML3, OPN3, OPRL1, OR2W3, OSBPL5, OSMR, OSR1, OSR2, OXTR, P2RX5, P2RY6, P4HA1, P4HA3, PACS1, PACSIN3, PAFAH1B3, PALLD, PALM, PALMD, PAM, PARD3B, PARP10, PARP12, PARP8, PARP9, PARPBP, PARVA, PARVB, PBK, PBX3, PBXIP1, PC, PCBP4, PCDH10, PCDH17, PCDH18, PCDHB14, PCDHB7, PCDHGA11, PCDHGA3, PCDHGA4, PCDHGA5, PCDHGB2, PCDHGB3, PCED1B, PCLAF, PCOLCE, PCOLCE2, PDCD1LG2, PDE10A, PDE1A, PDE2A, PDE3A, PDE4C, PDE7B, PDGFA, PDGFB, PDGFD, PDGFRA, PDGFRB, PDIA3, PDIA5, PDIA6, PDK1, PDK3, PDK4, PDLIM1, PDLIM2, PDLIM3, PDLIM4, PDLIM5, PDLIM7, PEAK1, PECR, PER2, PER3, PFKFB3, PFKP, PFN2, PGAP1, PGF, PGGHG, PGM1, PGM2L1, PGM5, PHACTR2, PHETA1, PHF11, PHF19, PHLDA1, PHLDB1, PI16, PIEZO1, PIEZO2, PIGK, PIGS, PIK3IP1, PIK3R1, PIMREG, PINK1, PINLYP, PIP5K1C, PITPNM3, PKD1L1, PKD2, PKDCC, PKIA, PKIG, PKM, PKMYT1, PKNOX2, PLA1A, PLA2R1, PLAAT1, PLAAT4, PLAGL1, PLAT, PLAU, PLAUR, PLCB1, PLCB4, PLCD3, PLCL1, PLCL2, PLD2, PLEKHA2, PLEKHA4, PLEKHA6, PLEKHG2, PLEKHG3, PLEKHG5, PLGLB1, PLIN3, PLK1, PLK2, PLK4, PLOD1, PLOD2, PLPP1, PLPP3, PLPPR4, PLS3, PLSCR1, PLSCR3, PLTP, PLXDC1, PLXNB1, PLXND1, PODN, PODNL1, PODXL2, POFUT4, POLB, POLE4, POLQ, POLR1E, POLR2L, POLR3G, POLR3GL, POMZP3, PON2, POPDC1, POPDC2, PORCN, POSTN, POTEJ, POU2F2, POU6F1, PPDPF, PPFIA4, PPFIBP2, PPIB, PPL, PPM1L, PPM1M, PPME1, PPP1R12B, PPP1R13B, PPP1R14A, PPP1R3C, PPP2R5D, PRAG1, PRC1, PRDM11, PRELP, PRICKLE1, PRICKLE2, PRKAG2, PRKAR1B, PRKCE, PRKCH, PRKD1, PRKD2, PRKD3, PRKG1, PROCR, PRORP, PRPS1, PRR11, PRR15, PRR16, PRR7, PRRT3, PRRX1, PRRX2, PRSS12, PRSS23, PRSS3, PRSS35, PSMB9, PSME2, PSRC1, PTCH2, PTCHD4, PTGER4, PTGES3L, PTGFRN, PTGIR, PTGIS, PTGS1, PTH1R, PTK2, PTK7, PTMS, PTN, PTPN13, PTPRF, PTPRJ, PTPRO, PTPRZ1, PTTG1, PXDC1, PXDN, PXMP2, PYCARD, PYGL, PYGM, QSOX1, R3HDM4, RAB11FIP1, RAB11FIP4, RAB15, RAB20, RAB30, RAB31, RAB3B, RAB40B, RAB4A, RAB7B, RAB9B, RABGAP1, RAC3, RAD51, RAD51AP1, RAD54B, RAI14, RALB, RAMP1, RAPGEF4, RAPGEF5, RARA, RARB, RARG, RARRES1, RASA4, RASA4B, RASGEF1B, RASGRP1, RASGRP2, RASGRP3, RASL10B, RASL11A, RASSF2, RASSF3, RAVER2, RBM20, RBM24, RBMS2, RBMS3, RBPMS, RCAN1, RCAN2, RCAN3, RCBTB2, RCSD1, RDH10, RDH5, REC8, RECK, RERG, RFC3, RFLNB, RFTN1, RFX5, RFXANK, RGN, RGS10, RGS14, RGS16, RGS19, RGS2, RGS3, RGS4, RGS5, RGS7BP, RHBDL2, RHOB, RHOBTB1, RHOC, RHOD, RHOJ, RIGI, RILP, RIMS3, RIN2, RIN3, RIPK4, RIPOR2, RMI2, RNASEH2A, RNASET2, RNF112, RNF122, RNF141, RNF144B, RNF150, RNF152, RNF217, RNF8, ROGDI, ROR1, ROR2, RPL22L1, RPL36, RPLP1, RPS10-NUDT3, RPS6KA4, RPSA2, RRAD, RRAS, RRM2, RTKN2, RTL8B, RTN2, RTN4RL1, RTP4, RUBCNL, RUNX2, RWDD3, RXFP1, S100A10, S100A11, S100A3, S100A4, S1PR2, S1PR3, S1PR5, SACK1D, SALL2, SAMD14, SAMD3, SAMD5, SAMHD1, SAMTOR, SARM1, SASH1, SCAMP5, SCARA3, SCD5, SCHIP1, SCLT1, SCN2A, SCN3A, SCN5A, SCUBE2, SCUBE3, SDC2, SDC3, SEC14L2, SECTM1, SELENBP1, SELENON, SELENOW, SELPLG, SEMA3A, SEMA3F, SEMA4B, SEMA4G, SEMA5A, SEMA5B, SEMA6B, SEMA6C, SEMA7A, SEPTIN11, SEPTIN4, SEPTIN5, SEPTIN7, SEPTIN8, SERF1B, SERGEF, SERINC2, SERPINA9, SERPINB9, SERPINE1, SERPINE2, SERPING1, SERPINI1, SERTAD1, SERTAD4, SESN1, SESN3, SETBP1, SETMAR, SFRP1, SFRP4, SGCA, SGCD, SGIP1, SGO1, SGO2, SGSM2, SH2D3C, SH3BGRL, SH3BGRL3, SH3BP1, SH3BP5, SH3D19, SH3PXD2A, SH3RF1, SHANK1, SHB, SHF, SHFL, SHISA3, SHISA4, SHISAL1, SHKBP1, SHROOM2, SHROOM3, SIAE, SIGIRR, SIM2, SIPA1, SIPA1L1, SIPA1L2, SIRPA, SIX1, SKA1, SKA2, SKA3, SKP2, SLC12A9, SLC15A3, SLC16A2, SLC16A3, SLC16A4, SLC16A9, SLC17A7, SLC1A7, SLC20A2, SLC24A3, SLC25A27, SLC25A30, SLC25A4, SLC27A1, SLC27A3, SLC29A1, SLC29A4, SLC2A1, SLC2A12, SLC2A4RG, SLC2A6, SLC2A9, SLC30A3, SLC35A1, SLC35G1, SLC38A11, SLC39A1, SLC39A10, SLC39A4, SLC40A1, SLC41A3, SLC44A2, SLC44A3, SLC45A3, SLC4A3, SLC66A3, SLC6A17, SLC6A6, SLC75A1, SLC7A2, SLC7A7, SLC8A1, SLC8B1, SLC9A9, SLCO3A1, SLFN12, SLIT2, SLIT3, SMAD9, SMAGP, SMARCA1, SMC2, SMIM10L2B, SMO, SMPD1, SMPD3, SMYD3, SNAI1, SNAI2, SNAP25, SNCG, SNED1, SNTA1, SNTB2, SNX18, SNX6, SNX7, SOCS1, SOCS3, SOCS5, SOD1, SOD3, SORBS1, SORBS2, SORBS3, SORT1, SOX4, SP110, SPACA6, SPAG4, SPAG5, SPARC, SPATA13, SPATA20, SPATA7, SPATC1L, SPC24, SPC25, SPCS3, SPDL1, SPEG, SPINDOC, SPMIP4, SPOCD1, SPOCK1, SPON2, SPRED3, SPRN, SPRY1, SPTAN1, SPTSSB, SRF, SRGN, SRPX, SRPX2, SRR, SSB, SSC5D, SSH1, SSH3, ST3GAL2, ST3GAL4, ST3GAL5, ST6GALNAC6, STARD5, STAT1, STAT4, STAT5A, STC1, STEAP1, STEAP1B, STIMATE-MUSTN1, STING1, STK17A, STK17B, STK32B, STK38L, STMN1, STMN3, STOM, STON1, STON1-GTF2A1L, STOX2, STX12, STX6, STXBP6, SUCNR1, SUFU, SUGCT, SULF1, SULF2, SULT1B1, SULT1E1, SUMO3, SUN2, SUSD1, SUSD2, SUSD5, SV2A, SVBP, SVEP1, SYDE1, SYNGR1, SYNPO, SYNPO2, SYNPO2L, SYT12, SYT15, SYT16, SYTL2, SYTL4, SYTL5, TADA3, TAGLN, TAGLN2, TAMALIN, TANC1, TAP2, TAPBPL, TAS2R1, TAX1BP3, TBC1D1, TBCB, TBKBP1, TBL1XR1, TBX18, TBX2, TBXA2R, TBXAS1, TCAF1, TCEAL3, TCEAL4, TCF4, TCF7L1, TCIRG1, TEAD1, TEAD2, TEAD3, TEAD4, TEF, TENT5B, TES, TET1, TET3, TEX2, TFAP2A, TFEB, TFPI2, TG, TGFB1, TGFB1I1, TGFB2, TGFB3, TGFBI, TGFBR1, TGFBR2, TGIF2, TGIF2-RAB5IF, TGM1, TGM2, THBS1, THBS2, THRA, THSD4, THY1, TIFA, TIMP1, TIMP2, TIMP3, TINAGL1, TIPE1, TK1, TKFC, TLE2, TLE3, TLE5, TM4SF1, TMC4, TMC6, TMCC2, TMEM115, TMEM119, TMEM130, TMEM131L, TMEM132A, TMEM14A, TMEM158, TMEM160, TMEM164, TMEM171, TMEM178A, TMEM200A, TMEM204, TMEM229B, TMEM25, TMEM35B, TMEM47, TMEM8B, TMEM91, TMEM97, TMEM98, TMOD1, TMOD2, TMSB10, TMSB15B, TMT1A, TMTC2, TNC, TNFAIP3, TNFAIP8, TNFRSF11B, TNFRSF12A, TNFRSF19, TNFRSF25, TNFSF12, TNFSF13B, TNFSF15, TNFSF4, TNNT2, TNS1, TNS2, TNS3, TOMM34, TONSL, TOP2A, TP53I11, TP53I3, TPD52L1, TPI1, TPM1, TPM2, TPM4, TPPP3, TPST2, TPX2, TRABD2B, TRAF5, TRAM1L1, TRERF1, TRHDE, TRIB2, TRIL, TRIM14, TRIM21, TRIM22, TRIM34, TRIM46, TRIM59, TRIM62, TRIP6, TRMT9B, TRNP1, TROAP, TRPC4, TRPC6, TRPM3, TRPM4, TRPV3, TRPV4, TSC22D1, TSC22D3, TSHZ3, TSPAN10, TSPAN17, TSPAN18, TSPAN2, TSPAN3, TSPAN9, TTC39C, TTK, TTPAL, TUBA1A, TUBA1B, TUBA1C, TUBB3, TUBB4B, TUBB6, TUBGCP4, TUSC3, TWSG1, TXNDC16, TYMS, UACA, UBE2C, UBE2E3, UBE2S, UBTD1, UCHL1, UGP2, UHRF1, UNC5C, UNC93B1, UNG, UPB1, UPK1A, USB1, USP13, UXS1, VAMP1, VAMP5, VANGL1, VASP, VCAM1, VCAN, VCL, VILL, VIM, VIPR1, VOPP1, VSIR, VSNL1, VSTM4, VTN, VWA1, VWA5A, VWCE, WDR1, WEE1, WFDC1, WFS1, WNK4, WNT2, WTIP, WWOX, WWP2, WWTR1, XDH, XIRP1, XPNPEP2, XYLT2, YEATS2, YIPF1, YPEL1, YPEL3, ZBED1, ZC3H12A, ZDHHC12, ZDHHC13, ZDHHC3, ZEB1, ZFAND5, ZFP36L2, ZFPM2, ZFTA, ZNF100, ZNF107, ZNF117, ZNF124, ZNF177, ZNF20, ZNF22, ZNF253, ZNF273, ZNF30, ZNF334, ZNF362, ZNF395, ZNF423, ZNF431, ZNF462, ZNF467, ZNF469, ZNF512B, ZNF532, ZNF552, ZNF580, ZNF608, ZNF641, ZNF662, ZNF703, ZNF704, ZNF792, ZNF821, ZNF827, ZNF843, ZNF853, ZNF93, ZNRF3, ZWINT, ZYX
Column: elife-74513-supp9.xlsx-Down_2_FDR_0_05-GENE

Paper: PMC9135407 (part 1 of 2)
